Paper: PMC11836389
Source: Rummagene, which extracts columns of genes from supplementary tables. Genes are given as human symbols even where the study used another organism, and not in the table's order.

Column: 41467_2025_Article_56928.nxml-Table_1-Target_protein
Genes (6): ALKBH2, DNMT1, NOS2, TET1, TET2, TET3

Column: 41467_2025_56928_MOESM1_ESM.pdf-4-5mC
Genes (31): AAK1, ADGRF4, ADH1C, AGA, ARHGEF19, CLIP4, COL15A1, CPA4, CYP4F8, DNAH1, DPP9, FAM107A, FGFBP1, FTSJ3, GALNT12, GBP4, GJC2, KIT, OVGP1, PLB1, PLCZ1, PLEKHG4, PRR15L, RGS4, SEMA3E, SMAD4, STAC2, SYTL1, TMEM139, TMEM140, ZBED2

Column: 41467_2025_56928_MOESM1_ESM.pdf-4-Unnamed_1
Genes (17): AOC3, COL5A2, CSF3, DNER, GCNT1, GNG11, GRIP1, IGSF10, LTF, NINJ2, NR2F1, POLQ, PROM1, SLC1A7, SMG8, TNK1, TNXB

Column: 41467_2025_56928_MOESM6_ESM.xlsx-Figure_4f-g-Figure_4f-g_RNA_Seq_of_MDA-MB-231_and_MDA-MB-468_cells_treated_with_100_uM_DETA_NO_for_10_days
Genes (569): AARD, ABCC9, ACADL, ACE2, ACKR2, ACOT1, ACOXL, ADAM23, ADAMTS1, ADAMTS3, ADGRA2, ADGRF4, ADGRG1, ADM5, ADTRP, ALDH1L1, ALDH1L2, ALDH5A1, ALOXE3, ALPP, ANK2, ANKRD24, ANKRD55, ANO1, ANXA8, AOC3, AOX1, APOE, APOM, AQP1, ARHGAP28, ARK2C, ARL14, ARR3, ASNS, ATF3, ATP13A5, ATP2B2, B3GNT7, B4GALNT4, BATF2, BCAS1, BCL11B, BIRC3, BMP8B, C11orf96, C3orf49, CA14, CA2, CALHM6, CALML6, CAPN12, CAPSL, CARD14, CCDC183, CCL20, CCNA1, CCNP, CCR1, CCSER1, CCT6B, CD177, CD83, CDH1, CDH2, CDK15, CDKN1C, CDR2L, CEACAM1, CELSR2, CEP295NL, CES3, CGN, CH25H, CHRNA3, CHST4, CHST6, CHST9, CHSY3, CLDN2, CLN8, CLTRN, CNFN, CNKSR2, COCH, COL17A1, COL1A2, COL4A3, COL4A6, COL6A3, CRACD, CRISPLD1, CSAG1, CSF2, CSF3, CSPG5, CSRNP3, CST7, CTAGE1, CTHRC1, CTSW, CXCL1, CXCL10, CXCL11, CXCL16, CXCL2, CXCL3, CXCL8, CYBB, CYP1A1, CYP1B1, CYP24A1, CYSRT1, DACH1, DAPP1, DDX25, DHCR7, DIRAS3, DISP3, DLEC1, DMKN, DNAH1, DNAJB7, DPP4, DPYSL3, DRAXIN, DRD2, DRGX, DSC2, DSCAM, DUSP1, DYNC1I1, DZIP1, EBI3, ECM1, EFCAB12, EFCAB6, EFEMP1, EGLN3, EGR3, ELMO1, EMC6, ENTPD3, EPB41, EPHA5, ESR2, F13A1, FADS2, FAM107A, FAM110C, FAM149A, FAM167A, FASN, FAT2, FAXC, FCMR, FDX2, FGD3, FGFBP1, FHDC1, FIBCD1, FMOD, FN1, FOXP2, FREM2, FRK, FST, GAL, GAS7, GBP4, GBP5, GCKR, GGT5, GIMAP8, GJC2, GLDN, GLP2R, GLS2, GNAZ, GOLT1A, GPNMB, GPR15, GPR35, GPR55, GPR83, GRHL2, GRIK1, GRIK4, GRIN3B, GRIP2, GUCY1B1, GYG2, H2BC11, H2BC15, H2BC5, H3C12, HES7, HFM1, HGFAC, HLA-B, HLA-F, HLA-G, HMGCS1, HOOK1, HPGD, HR, HRCT1, HS6ST3, HSD11B1, HSD17B2, HSD17B7, HSD3B1, HTRA3, ICAM2, ICOSLG, ID1, IDH1, IDI1, IDO1, IFI44, IFI6, IFIH1, IL12RB2, IL17RD, IL1A, IL1B, IL1RN, IL23A, IL24, IL2RG, IL32, IL33R, IL6, IL6R, IL7R, IMMP2L, INHBB, INSC, INSIG1, INSYN1, IQCN, IQGAP2, IRF1, ISG15, ISG20, KCNJ15, KCNK5, KCNQ3, KIAA0319, KLHL35, KLHL38, KRT17, KRT7, KRT86, LAG3, LAMA1, LAMB4, LAMC2, LCN2, LDHD, LDLR, LFNG, LGALS12, LIPG, LIPI, LLGL2, LONRF1, LOXL1, LPAR5, LPIN1, LPXN, LRAT, LRP8, LRRC15, LRRC39, LRRK2, LTBP2, LTF, LVRN, LY96, MACC1, MAGEA12, MAGED1, MAOB, MAP2, MAP2K6, MATN3, MCM6, MEI1, MEIS1, MICA, MISFA, MMAB, MMP1, MOAP1, MPP4, MRPS24, MSH4, MSMO1, MUC4, MUC5B, MVK, MYH15, MYO18A, MYO1G, MYPN, NAALAD2, NALCN, NAP1L3, NCF2, NDST3, NEBL, NFKBIA, NFKBIZ, NINJ2, NOD2, NOL4L, NOX5, NPR1, NPR3, NR2E3, NTRK2, NUDT18, OASL, ODAD4, OLR1, OTUB2, OTX1, OVCH2, OVGP1, OXCT2, PABPC4L, PADI1, PAK6, PARD6A, PARM1, PATL2, PCDHB16, PCDHGA10, PCDHGB6, PCDHGB7, PCDHGC3, PCDHGC4, PCSK9, PDE1C, PDE5A, PDE9A, PDGFB, PDGFD, PFKFB4, PGGHG, PHGDH, PI3, PKDCC, PKDREJ, PKNOX2, PLA2G4C, PLAAT1, PLAC1, PLCL1, PLCZ1, PLEKHA4, PLXNB1, PNPLA3, POU2F3, POU4F1, PPFIA2, PPFIA4, PPP1R15A, PPP1R1C, PPP4R4, PRELID3A, PRKG1, PRLR, PRR29, PRRT1, PRSS35, PSG6, PSMB9, PSORS1C1, PTGFR, PTGS2, PTPN22, RAB26, RAG1, RAPGEF4, RAPGEF5, RASGRP3, RASL11B, RASSF6, RBM20, RBM43, REEP1, REN, RERG, RGMA, RGS16, RGS4, RHOJ, RIMKLA, RIMS1, RIPPLY3, RND1, RNF144A, RNF148, RNF150, ROS1, RRAD, RRM2, RSAD2, RSPH9, RTL9, RTN1, RTN4R, RTN4RL1, SBSPON, SCARA5, SCD, SCG2, SCG5, SCN1B, SCN3A, SCUBE1, SDK1, SDK2, SECTM1, SELENOM, SEMA3F, SEMA5A, SEMA6B, SERPINA3, SERPINA5, SERPINB2, SERPINB7, SERPIND1, SH2D1B, SHC4, SHISA2, SLC14A1, SLC16A12, SLC16A13, SLC16A6, SLC19A1, SLC1A3, SLC1A7, SLC22A1, SLC25A34, SLC27A2, SLC28A3, SLC29A2, SLC31A2, SLC35G6, SLC4A3, SLC4A8, SLC6A7, SLC9A2, SLCO2A1, SLCO4A1, SLCO4C1, SMAD6, SMAD9, SMPDL3B, SNAI1, SNAP91, SNED1, SNTB1, SNX10, SORBS2, SP140, SPACDR, SPARC, SPATA12, SPATA31H1, SPATA6, SPN, SREBF1, SREBF2, SSC5D, SSUH2, ST6GAL1, ST8SIA6, STARD4, STAT4, STEAP4, STOX1, STRA6, SUSD2, SUSD5, SYCP2, SYT11, SYT13, SYTL3, SYTL5, TACR1, TAGLN3, TBX6, TCAF2, TCAP, TCIM, TDRD5, TENM1, TENM3, TFPI2, TFRC, TGFBI, TGM1, THTPA, TJP3, TLCD4-RWDD3, TMEM135, TMEM139, TMEM154, TMEM163, TMEM171, TMEM217, TMEM74, TMEM86A, TMEM88, TMEM8B, TMPRSS3, TMPRSS6, TMTC4, TNFAIP3, TNFRSF11A, TNFRSF9, TNFSF13B, TNFSF18, TNFSF9, TNS4, TNXB, TOGARAM2, TRAF1, TRAM1L1, TRIL, TRIM34, TRMT9B, TRPC3, TRPV3, TRPV4, TRPV6, TSACC, TSPAN2, TSPAN33, TTC39A, TTLL11, TUBAL3, UBASH3B, ULK2, UNC13A, UNC5B, VCAM1, VNN1, VTN, VWA1, VWA5B2, WDR93, WFDC2, WNT5A, WT1, XKRX, ZBTB32, ZFP36, ZMAT1, ZNF296, ZNF365, ZNF385B, ZNF793, ZSCAN23, ZSWIM5

Column: 41467_2025_56928_MOESM6_ESM.xlsx-Figure_4f-g-Unnamed_7
Genes (510): AADAC, ABLIM3, ABO, ACY3, ADAMTS1, ADCYAP1, ADH1C, ADRA1B, AGR2, AK7, AKAP6, AKR1B1, AKR1D1, ALKAL2, ALOXE3, ALPG, ALPP, ANG, ANK1, ANKRD1, ANKRD2, ANKRD33B, ANO1, AOAH, AOX1, APOE, ARHGEF6, ARL14, ATP13A5, ATP8B2, AXL, B3GNT7, BACH2, BANK1, BATF2, BCAS1, BCL11A, BEST1, BMP3, BNC2, BST2, C10orf143, C1QL2, C4B, C5orf46, C6orf141, CA9, CABP4, CALHM5, CALHM6, CAPN14, CAPN9, CAPSL, CATSPER1, CATSPERB, CAV1, CAVIN2, CCDC160, CCDC3, CCDC33, CCL5, CCR3, CD14, CD177, CD180, CD207, CD274, CDA, CDH5, CDK15, CDK3, CDRT4, CEACAM6, CERKL, CES1, CFI, CGA, CGNL1, CHN2, CHST9, CLCA2, CLCF1, CLDN10, CLIP4, CLMP, CLSTN2, CLU, CLUL1, CMPK2, COL12A1, COL13A1, COL15A1, COL17A1, COL24A1, COL4A6, CP, CPA4, CPAMD8, CPED1, CPXM1, CR2, CREB3L1, CREB3L4, CREG2, CRISP2, CRISP3, CST6, CST7, CTNNAL1, CXCL17, CXXC4, CYP1A1, CYP4A22, CYP4B1, CYP4F8, CYP4X1, CYP4Z1, DACH1, DAPL1, DDX60L, DHRS2, DIRAS2, DKK1, DNER, DNM3, DRD2, ECM2, EDAR, EFCAB6, EGR1, EGR2, EGR4, ELAPOR1, ELOVL6, ENPP3, EPGN, EPHX4, EVI2B, EXT1, EXTL1, F2RL2, FAIM2, FAM107A, FAM131B, FAM171A1, FBLN5, FFAR1, FGF21, FGFBP1, FGG, FGL1, FHL1, FHOD3, FLG, FLRT1, FLRT3, FLT1, FLT3, FMO2, FRMPD2, FSCN1, FSD1, FSIP2, FST, FSTL4, FYB1, FYN, GABBR2, GABRP, GALNT12, GALNT16, GARIN1B, GASK1A, GDF15, GEM, GFPT2, GJA5, GJC1, GLDN, GLIS3, GLP2R, GLYATL1, GNG11, GPNMB, GPR12, GPR55, GPR83, GRAMD1B, GRIN1, GULP1, GYG2, HCAR3, HELZ2, HERC5, HERC6, HHIP, HKDC1, HMCN1, HMGA2, HOXA9, HOXB9, HSD17B13, HSH2D, HSPB8, HTR1D, HTR7, HTRA1, HUS1B, HYAL4, HYDIN, IDO1, IFI27, IFI44, IFI44L, IFI6, IFIH1, IFIT1, IFIT2, IFIT3, IFITM1, IGFBP1, IGFBP6, IGSF10, IGSF23, IL1R2, IL33R, IL36RN, IL6, IL6R, IL7R, INA, INHBA, INMT, INSYN1, IQCJ-SCHIP1, IQGAP2, IRF7, ISG15, ITGA5, ITGA9, ITGB3, IZUMO1, KCNJ15, KCNMB1, KCNQ5, KCTD5, KIF17, KIF26B, KIF5C, KISS1, KIT, KLK9, KLRC2, KMO, KRT34, KRT4, KRT6A, KRT75, L1CAM, LAMB3, LAMP3, LGI4, LPAR1, LRRC31, LSAMP, LYPD5, MAF, MAGEA10, MANSC4, MAOA, MAP1B, MARCO, MESP2, MITF, MLIP, MMP17, MMP9, MOXD1, MPEG1, MRPS24, MSMB, MUC16, MX1, MX2, MYH15, MYH16, MYO7B, NALF1, NCALD, NCF2, NDRG2, NECAB1, NEXN, NGFR, NOS3, NT5DC4, NUAK1, NUAK2, NWD1, OAS1, OAS2, OAS3, OASL, ODAD4, OLFML3, OLR1, OSR1, OTUB2, OTUD1, P3H2, PADI1, PAPPA, PATL2, PCDH19, PCDH9, PCDHB12, PCDHB6, PDE1C, PDGFRA, PDK4, PEAR1, PEX11G, PHLDB2, PIGR, PIP, PIWIL3, PKHD1, PLA2G2F, PLAAT4, PLAC1, PLCXD2, PLEKHD1, PLEKHS1, PLXNA4, POTEF, POU2AF1, POU2AF2, POU2AF3, PPM1K, PPP1R1B, PRDM1, PRG2, PRODH, PRSS23, PSCA, PSD2, PSG1, PSG5, PSG6, PSG9, PTGFR, PTGS1, PTPRC, PTPRH, PTPRR, PTPRU, RAB3B, RAET1L, RAMP1, RAPGEF3, RAPGEF4, RASGRP3, RBFOX3, RBM20, RBM24, RBP3, REC8, RELN, REN, RET, RGS6, RHOH, RIC3, RIGI, RIMS1, RNF152, RNF157, RNF222, ROBO4, ROS1, RPA4, RSAD2, RTL9, RXFP1, RYR2, S1PR1, S1PR5, SAMD11, SAMD9L, SAMHD1, SCD, SCHIP1, SCIN, SCN1A, SCN4B, SELENOP, SEMA3E, SEMA7A, SERPINB13, SERPINB3, SERPINB4, SERPINB7, SERPINE2, SERPING1, SGCD, SH2D2A, SHF, SHROOM4, SIRPB1, SIRPB2, SIRPG, SLAMF7, SLC13A2, SLC16A1, SLC19A3, SLC1A2, SLC2A10, SLC2A12, SLC35G2, SLC38A4, SLC44A5, SLC4A11, SLC6A20, SLC6A7, SMIM14, SMTNL1, SNAPC1, SNCAIP, SNX2, SOBP, SOCS1, SOCS2, SORBS2, SOSTDC1, SP110, SP8, SPINK8, SPMAP2L, SPOCD1, SPOCK1, SPRR3, SRPX2, SSTR1, ST8SIA6, STAC2, STAT4, STC2, STMND1, STON2, STRIP2, SV2C, SVEP1, SYN1, SYNC, SYPL2, SYT14, SYT16, SYT6, TACR1, TCN1, TF, TFAP2B, TFPI2, TGFBI, THBS1, THEMIS2, TLDC2, TLR5, TM4SF18, TMCC3, TMEM213, TMEM255B, TMPRSS6, TMT1A, TNC, TNFRSF10D, TNFRSF11B, TNFSF18, TOGARAM2, TRIM61, TRIML2, TSLP, TXLNB, UBL4B, UPB1, UPP2, UTS2B, VASH1, VNN2, VSTM5, VXN, WASF3, WNK4, WNT3A, WNT5A, XAF1, XDH, XIRP2, ZBED2, ZBTB7C, ZFP2, ZG16B, ZNF233, ZNF404, ZNF442, ZNF462, ZNF546, ZNF699, ZSCAN1, ZSCAN4

Column: 41467_2025_56928_MOESM6_ESM.xlsx-Figure_6a_c-Unnamed_1
Genes (17): ADGRF4, COG5, DNAH1, FGFBP1, FTSJ3, GBP4, GJC2, KLHL38, OVGP1, PLB1, PLCZ1, PLEKHG4, RGS4, SMAD4, SYTL1, TMEM139, TMEM140

Column: 41467_2025_56928_MOESM6_ESM.xlsx-Figure_6a_c-Unnamed_6
Genes (19): AAK1, ADH1C, AGA, ARHGEF19, CLIP4, COL15A1, CPA4, CYP4F8, DPP9, FAM107A, GALNT12, KIT, OLR1, PRR15L, SEMA3E, STAC2, TACR1, TMEM139, ZBED2

Column: 41467_2025_56928_MOESM6_ESM.xlsx-Figure_6b_d-Unnamed_1
Genes (13): ANKRD1, AOC3, CSF3, GCNT1, GRIP1, HSD11B1, LTF, NINJ2, NR2F1, SLC1A7, SMG8, TNK1, TNXB

Column: 41467_2025_56928_MOESM6_ESM.xlsx-Figure_6b_d-Unnamed_6
Genes (16): ADCYAP1, ALKAL2, CLIP4, COL5A2, DNER, GLIS3, GNG11, IGSF10, ITGA9, LYPD5, PCDHGB1, POLQ, PROM1, SOSTDC1, TNFSF18, VXN
